Paper: PMC6307418
Gene lists read by software from the paper's tables and supplementary files (Rummagene). Names were converted to human gene symbols, whatever the organism studied; row order is not kept.

Column: etm-17-01-0563.nxml--Unnamed_0
Genes (23): CDKN2B, MFN1, OPTN, WDR36, APOE, HSPA1A, SRBD1, PARL, TBK1, MTHFR, MYOC, RORC, OPA1, ASB10, RERE, TLR4, RPGRIP1, MMP14, ELOVL5, MFN2, EDNRA, DCLK1, MMP9
